Paper: PMC8071358
Gene lists read by software from the paper's tables and supplementary files (Rummagene). Names were converted to human gene symbols, whatever the organism studied; row order is not kept.

Column: biomedicines-09-00429.nxml--Strains
Caption: isolates with MIC values ranging from 2–8 μM and exhibiting a 2–8-fold match/mismatch ratio (**Table 3**)  Minimum inhibitory concentrations of the most potent Anti-ftsZ CPP-PNA (5612) and mismatch control (5615) against the CRAB and ATCC 19606 strains. MHB without cation (Oxoid) was usedATCC19606AC1AC2AC3AC4AC5AC6AC7AC8AC9AC44AC46SSI1104MIC50
Genes (9): ADCY3 ADCY6 ADCY4 ADCY9 ADCY5 ADCY8 ADCY7 ADCY2 ADCY1
